Paper: PMC10808248
Gene lists read by software from the paper's tables and supplementary files (Rummagene). Names were converted to human gene symbols, whatever the organism studied; row order is not kept.

Column: 41598_2024_Article_51765.nxml-Table_1-Unnamed_0
Genes (6): HR, PTEN, EGFR, ATRX, CDKN2A, TP53
